Paper: PMC10835973
Source: Rummagene, which extracts columns of genes from supplementary tables. Genes are given as human symbols even where the study used another organism, and not in the table's order.

Column: 12864_2024_10023_MOESM9_ESM.xlsx-Downregulated_Genes-Unnamed_2
Genes (45): FBXW11 SSH3 TRIM25 BSG RAB30 NFATC2 CDH13 FBP1 ZEB1 DMAP1 MYLK UHRF1 NCAM1 BTD ZMYM6 FBXW8 RAB34 MTM1 SSH1 MSI2 MYC MTMR8 H1-4 H2BC5 DACT1 JUN PTPN14 RUNX3 RASSF1 USP21 NECAB3 AP4S1 CDC25A FGF2 CD151 RAP1B TIAL1 MAPK8 PROM1 FCGR1A SUPT5H PTPRR SPRY4 CDC25C BTRC

Column: 12864_2024_10023_MOESM9_ESM.xlsx-Downregulated_Genes-Unnamed_3
Genes (56): CCNB1 PTPN14 HIF1A RAB30 TRIM25 BCL2L11 MYC MAPK14 PROM1 AP4S1 SNAI1 SUPT5H RAP1B FBXW8 SPRY4 MTMR8 CCNE1 BTRC FGF2 ZEB1 RASSF1 DMAP1 SSH1 UHRF1 TIAL1 H2BC5 MYLK FBXW11 BTD MTM1 ZMYM6 CDH13 MAPK8 FBP1 RUNX3 CDC25A CASP9 PTPRR FCGR1A RAB34 NFATC2 TWIST1 DACT1 SSH3 JUN NCAM1 CSF2 H1-4 CDC25C RELA BSG SOX2 USP21 TP53BP1 MSI2 NECAB3

Column: 12864_2024_10023_MOESM9_ESM.xlsx-Downregulated_Genes-Unnamed_4
Genes (55): PTPRR MYLK FBXW8 SSH1 CASP9 CDC25A MTM1 TIAL1 NECAB3 SUPT5H AP4S1 DACT1 CDH13 MYC TWIST1 TRIM25 RAP1B SNAI1 RUNX3 BTRC SSH3 FBP1 HIF1A FCGR1A ZMYM6 PTPN14 NCAM1 ZEB1 RELA MSI2 CSF2 USP21 DMAP1 NFATC2 UHRF1 BTD CCNB1 FGF2 BCL2L11 PROM1 RAB34 H2BC5 MAPK8 CD151 CCNE1 SPRY4 MAPK14 MTMR8 H1-4 JUN RAB30 BSG FBXW11 RASSF1 CDC25C

Column: 12864_2024_10023_MOESM10_ESM.xlsx-Upregulated_Genes-Unnamed_2
Genes (106): SFPQ BCL2 BAG3 DNPEP ANKRD13A ABRAXAS2 DNAJA1 MMP2 VPS26B SCYL1 COL1A2 TCAF1 NXT1 ESR1 SIRT1 TCEAL1 MAPK8 BCL2L1 ACTA2 EDRF1 CRYAB RACK1 DICER1 EZH2 CCT7 BAP1 HSPA8 BAG1 EGFR GINS2 UFL1 CHEK1 FUS ZNF777 HSPA9 CDK2 PCBD1 ATF4 DNAJC7 EWSR1 SEH1L XBP1 GRPEL1 GINS1 DYNC1I2 ITGB1 PLEKHA4 PTEN ZNF496 KLF15 MMP9 SPIN1 BBS7 SPHK2 HERC1 PGRMC1 HNRNPA1 CTNNBL1 TSR3 FBXO10 APP TMEM231 KIF14 PSMG3 TRIM65 RBM39 TBCE HSPA4 HOXA1 COPS4 ARGLU1 C1QBP HSPA5 IL17A IQGAP3 ACTN3 CAPRIN1 CHCHD2 IGF2BP2 COL1A1 CBLB ABCG2 ACTA1 BAG5 HEY1 TK2 UTP6 FAT3 GTF3C2 MB GINS3 PTER TRAF3IP2 IL6 DHX38 AIP MDM2 CCNF C1D HSPA6 WNT1 GPX1 IGHMBP2 MEIS1 TBC1D4 UBE2O

Column: 12864_2024_10023_MOESM10_ESM.xlsx-Upregulated_Genes-Unnamed_3
Genes (185): MMP9 COPS4 BAG5 PLEKHA4 FHL3 ELAVL1 MYOD1 CAPRIN1 GGN APP CBLB NDUFB10 ACTA1 SOX9 EWSR1 EPHB2 IGF1 NXT1 TBC1D4 SPHK2 CCNF WNT10A DNPEP COL1A1 TMEM231 FAT3 GINS2 PTEN GPX1 IKBKB BCL2L1 TCAF1 TNNC1 EZH2 UFL1 SOX12 TK2 MDH2 PRDX1 DDX5 TCP1 SNAI1 CTNNBL1 CCT7 TP53 DNAJC7 VNN1 UTP6 HOXA1 MYF5 ITGB1 CCND1 CCT2 VIM CDKN1A DES HMGA2 GTF3C2 WNT1 MSS51 IL1B CHEK1 EDRF1 BAX NANOG PTER SCYL1 IFNG RBM24 CCNA2 POU5F1 RACK1 ABRAXAS2 KIF14 MMP2 HSPA4 FUS UBC LDHA HSP90B1 SF1 CRYAB CRYM PSMG3 SIRT1 RPS2 LDHB HSPA5 EIF4A1 DICER1 GRPEL1 MAPK1 IL6 HSPA9 PIK3CD PSMA7 ARF4 GSK3B WWTR1 IGHMBP2 SPIN1 HSPA1A HERC1 AIP MDM2 IL17A PCBP2 RPL4 WNT10B CDH1 HSPA8 RBM39 MEIS1 BAG1 CCT3 CDH2 FOS VDAC2 TSR3 ZNF496 DHX38 XBP1 BBS7 RPS3 PHGDH TNF GATA3 BCL2 RPS4X IGF2BP2 PGRMC1 PAX7 HNRNPA1 BAP1 PRDX2 CHCHD2 IQGAP3 TRAF3IP2 PIK3CG ACTA2 CASP3 MYH2 ESR1 ATF4 MAPK8 CCT5 HSPA6 PCBP1 ABCG2 SFPQ C1QBP SEH1L VPS26B CTNNB1 GINS1 DNAJA1 UBE2O GINS3 BAG3 FZD2 TRIM65 KLF15 CDK2 DYNC1I2 ACTN3 ANKRD13A ARGLU1 MTOR AKT1 MB PIK3CA MYH7 COL1A2 CCT4 WNT6 EGFR PCBD1 ZNF777 PIK3CB IPO13 HEY1 C1D C19orf25 FBXO10 IRS1

Column: 12864_2024_10023_MOESM10_ESM.xlsx-Upregulated_Genes-Unnamed_4
Genes (134): GTF3C2 NXT1 BAG5 COPS4 DNAJA1 GSK3B HEY1 PTER CRYM TP53 MB PLEKHA4 IL6 BCL2L1 CBLB TBC1D4 TRAF3IP2 HSPA4 ANKRD13A PAX7 HERC1 UTP6 CASP3 HSPA6 CAPRIN1 XBP1 EGFR TK2 IGF2BP2 CHEK1 GRPEL1 TSR3 GINS2 GINS3 BCL2 SCYL1 BAG1 NANOG HSPA8 ATF4 PGRMC1 RACK1 GPX1 ABCG2 DNAJC7 EWSR1 PTEN MYOD1 COL1A2 IKBKB IRS1 SFPQ SNAI1 ZNF496 DES IFNG GGN EZH2 MEIS1 ACTN3 FOS MDM2 ELAVL1 COL1A1 POU5F1 MAPK1 BBS7 CCND1 HNRNPA1 EPHB2 TBCE MMP2 SPIN1 IQGAP3 WNT1 CTNNB1 DYNC1I2 MMP9 PCBD1 APP EDRF1 C19orf25 HSPA9 DHX38 TMEM231 TRIM65 IL1B SIRT1 IGHMBP2 SEH1L CDH2 ACTA1 TNF CCNA2 MYF5 ARGLU1 KIF14 UBE2O GINS1 FAT3 VNN1 ACTA2 KLF15 CCNF FUS CTNNBL1 BAG3 ZNF777 AIP VPS26B CDK2 IL17A CRYAB MTOR HSPA1A ITGB1 MAPK8 SOX9 HOXA1 RBM39 HSPA5 SPHK2 FBXO10 DNPEP BAP1 C1D ESR1 UFL1 C1QBP CHCHD2 DICER1 CCT7 PSMG3 SOX12

Column: 12864_2024_10023_MOESM14_ESM.xlsx-Network_Param_I-Unnamed_1
Genes (35): CHEK1 MTTP KLF15 CCNA2 ALPI MYLK LYPD3 POU3F1 KRT16 FZD2 CDC25C KIF14 BTD XDH LCE3E IL6 CDH13 GINS2 GINS1 CARD14 MXD1 S100A16 ZEB1 CDH2 GRHL1 CCNE1 MMP9 CCNB1 SERPINB5 IQGAP3 IL1RN HMGA2 CSF2 NCAM1 SFN

Column: 12864_2024_10023_MOESM14_ESM.xlsx-Network_Param_II-Unnamed_1
Genes (116): MSN EGFR MCM5 EPHB2 FZD9 RTN4R GLI2 EPO HS3ST3A1 TP73 SULT1C2 GBX2 AQP1 RAC2 CDH2 HMGA2 CSF2 SOCS1 FZD2 GPC1 IFI16 LGALS1 FADS1 ITGB8 CHODL KIF14 TFAP2A FZD6 IFI27L2 TNFAIP3 SCG2 CDH13 C2CD4B SMPD3 CCNB1 VAT1L FBN2 SH3BGRL2 MYORG APOBEC3G LOC100533997 ADH4 SNAI2 PRRX1 WNT10A PDPN PFN2 BCKDHB DLX1 IQGAP3 CD83 AKR7L GPR87 GLI1 HES2 NR0B2 CCND1 GJA1 FZD10 SERPINE2 ANO7 PYCARD TNF CHEK1 FA2H MLPH SYTL2 KLF15 GINS1 FEV S100A3 SLC4A2 WNT3A DYNLT2B TMEM238L CDC25C NGF ADM BTD BCAS1 POLE2 GPR68 CCNE1 TP63 FBP1 VILL CHEK2 JAG2 IL1RAP PAX7 MMP9 SERPINA4 ARL4C SOX2 BCL11B NTRK2 GINS2 ACAT1 GATM NCAM1 G6PD CCNA2 SLAIN1 PAQR8 S1PR5 NDRG1 MUC1 EFNB1 SLC18A1 STK33 ADORA2B CLDN18 RAB27A WNT7B TENM2 ZP3

Column: 12864_2024_10023_MOESM14_ESM.xlsx-Network_Param_III-Unnamed_1
Genes (40): TYROBP GIP KHDC3L CHEK1 FLNA FZD2 NANOS2 DDX25 SLAMF8 GINS1 SLC7A7 CDH2 ZBP1 CMTM3 CCNA2 DMRTA1 CDH13 HMGA2 MATK IQGAP3 CDC25C KIF14 CSF2 NANOGP8 TIGIT SKAP1 TIMP1 FCGR1A CCNB1 MMP9 P2RX1 DMRTC2 CCNE1 CMTM7 SIGLEC7 GINS2 CATSPERD HAVCR2 LILRB4 BTD

Column: 12864_2024_10023_MOESM14_ESM.xlsx-Network_Param_IV-Unnamed_1
Genes (21): CERS3 CCNB1 NGFR ACTL6A CCNE1 MTHFD1L CXCL2 CDC25A GINS1 CHAF1B KIF20B EVPLL CDH2 ZWINT TACC3 RBM24 TONSL CHEK1 CXCL16 CCNA2 KIF14
